Paper: PMC12800634
Source: Rummagene, which extracts columns of genes from supplementary tables. Genes are given as human symbols even where the study used another organism, and not in the table's order.

Column: mmc1.pdf-0-Unnamed_0
Genes (6): ABCG2, ABCB1, IL6, EGFR, TP53, ABCC1

Column: mmc1.pdf-1-Unnamed_0
Genes (14): MAP2K3, MAPKAPK3, FGR, DUSP10, PTPRR, PPP1R15A, MAPKAPK2, PTPN7, P2RY1, MAP2K1, MKNK1, MKNK2, MAP2K6, MAPK14
